Paper: PMC3012672 (part 2 of 2)
Source: Rummagene, which extracts columns of genes from supplementary tables. Genes are given as human symbols even where the study used another organism, and not in the table's order.

Column: 1471-2164-11-669-S4.XLS-Gene_list-Unnamed_12
Genes (161): A4GNT, ABCC9, ACTR3B, ADAMTS5, AGER, AGTR2, AMELX, ANKFY1, ANXA6, AP1S2, APBB3, ARHGAP30, ARHGAP35, ARSL, ARX, ATOX1, ATP11C, BTBD3, C1QTNF2, C1orf116, C1orf74, CA5B, CAMTA2, CARD9, CASZ1, CCIN, CCKAR, CGN, CHODL, CLDN14, CLDN16, CLDN4, CNTN5, COL10A1, COL4A5, COL7A1, COPS5, CORO2A, CPEB4, CSF2, DBH, DCN, DHX33, DIO2, DMD, DMTN, DOCK2, DYRK1A, EDN1, EGR1, ELAVL2, ERGIC1, F12, FAF2, FAM13B, FGF13, FHL2, FIGN, GABRA1, GARNL3, GIMAP5, GKN1, GPR21, GRIK2, GRIN3A, HDX, HEPH, HIBCH, HMGCS2, HNRNPH2, HTATSF1, IGFBP3, IL36G, INHBA, KCNE4, KCNJ15, KCNK16, KERA, KLHL9, KRT23, LAMC2, LCN2, LMO3, LPAR4, LUM, MACF1, MAGEC3, MBNL3, MECP2, MED14, MEF2C, METTL16, MFRP, MOCS1, MUC15, MYF5, MYF6, MYOC, NAB1, NDP, NECTIN4, NLGN1, NOVA1, NOX1, ODF1, OGT, OR13C4, P2RY10, PAM, PCDHGA2, PGBD3, PGRMC1, PHF19, PHF23, PHF3, PIGA, PITPNA, POF1B, PRICKLE2, PTGDS, RGS13, RLN2, RNF25, SEC16B, SELP, SERPINA7, SH3RF2, SLC25A25, SLC30A8, SLC35A4, SLC4A5, SNTB1, SPAG9, SPARC, SPRY3, ST3GAL3, ST8SIA4, STARD13, SYT4, TAS2R16, TBX22, TCEAL8, TFAP2A, TGFB2, TMEM35A, TMOD1, TPM3, TRHDE, TRIM39, TRPM8, UROD, USH2A, VWA5A, WDR5, ZFHX4, ZIC4, ZMYM3, ZNF165, ZNF454, ZNF483, ZNF703

Column: 1471-2164-11-669-S4.XLS-Gene_list-Unnamed_15
Genes (699): AADAT, ABCC8, ACSM1, ACTR8, ACVR1C, ADA2, ADAMTS17, ADAMTS19, ADARB2, ADCY1, ADCY2, ADGRB3, AGAP1, AGPAT5, AJAP1, AK5, AKAP4, AKAP7, AKIRIN2, ALX3, ALX4, AMH, ANKK1, ANKRD37, ANO1, ANTXR1, AOAH, AP1G2, APBA2, APCDD1, AQP4, AR, ARAP1, ARFIP2, ARHGAP12, ARHGAP29, ARHGEF10, ARID1A, ATL2, ATP1A4, ATP2B3, AUNIP, AUTS2, AXIN2, B3GALT6, B3GAT2, B3GNT5, B4GALNT3, B4GALT6, BAMBI, BAZ1B, BBX, BCL9L, BCLAF1, BCO2, BDKRB2, BEND4, BET1, BHLHE22, BMP2, BMP5, BMP6, BNC1, BPIFA1, BRF1, BRI3, BRPF3, C3orf38, CA2, CABYR, CACNA2D1, CACNA2D2, CACNA2D3, CADPS, CADPS2, CALCA, CALCRL, CALN1, CAMK2D, CAPN9, CASP3, CAV3, CAVIN1, CBLN2, CBX2, CCBE1, CCDC14, CCDC8, CCN1, CCNB3, CCR9, CD164, CD200R1, CD59, CD99L2, CDH11, CDH12, CDH17, CDH9, CDHR1, CDK5R2, CDKN2A, CDYL, CELSR2, CFAP53, CFH, CHD5, CHI3L2, CHMP2B, CHST2, CLDN11, CLGN, CLMN, CMSS1, CNDP1, CNDP2, COBL, COL12A1, COL25A1, COL2A1, COL5A2, COL9A1, COMTD1, CPLX4, CPZ, CREB5, CREM, CRIM1, CRMP1, CSAD, CSMD2, CSRP3, CTTNBP2, CUX1, CXCL12, CXCL17, CXCL6, CXXC1, CYLD, CYP26B1, CYP2U1, CYP7A1, CYP7B1, CYRIA, DAAM2, DAPK1, DAW1, DCAF12L1, DCBLD1, DDAH1, DDI1, DEFA4, DEFB1, DENND2D, DGCR2, DGKB, DGKG, DGKI, DIO3, DLC1, DLG1, DLK1, DMP1, DNAH11, DNAH9, DNAI2, DNAJB14, DNASE1, DNER, DOK6, DRD1, DSP, DST, DTNA, DUSP3, DYRK2, EDAR, EFHD2, EGFR, EGR4, EIF5A2, ELAVL3, EMX1, EN1, EN2, ENPP5, EPAS1, EPB41L2, EPHB6, EPM2A, EYA4, EYS, FABP2, FABP4, FAM222A, FAM3B, FBXW7, FGF14, FGF20, FGF4, FGF9, FGFR2, FHOD3, FLRT1, FN1, FOXA2, FOXC1, FOXD3, FOXL2, FOXP2, FRMD4A, FRS2, FSTL5, FURIN, FXYD2, FXYD6, FYCO1, GABRA5, GALNT14, GALR1, GAREM1, GAS1, GATA2, GATA4, GDF10, GDNF, GFI1, GFRA1, GGNBP2, GHR, GIMAP8, GJA3, GJA8, GK, GLIS1, GNAO1, GNAS, GNG12, GNG4, GOLIM4, GOT1, GPHB5, GPM6A, GPR101, GPR12, GPR22, GPR26, GPRASP2, GRB10, GRHL1, GRIA2, GRID1, GRID2, GRIK3, GRIN3B, GRP, GUCY1A1, GULP1, H3C6, HAO2, HAUS1, HAUS3, HCN1, HDAC11, HDAC4, HES4, HES6, HESX1, HEXIM2, HIVEP1, HMGCLL1, HMGN3, HNMT, HOXA10, HOXA5, HOXB9, HOXC13, HOXD3, HOXD9, HS3ST3B1, HS6ST2, HTR1E, HTRA3, IBSP, ICA1, ID4, IFI16, IGDCC3, IGFBPL1, IGSF10, IL13RA2, IL16, IL22, IL2RA, IL33R, IL5RA, IMPG2, INHBB, INSIG1, INTS6L, IPO8, IRAK1, IRAK4, IRS4, IRX3, IRX4, IRX6, ITGA8, JAM3, KAT2B, KCNA1, KCNB2, KCNC4, KCND3, KCNIP4, KCNJ5, KCNMA1, KCNQ1, KDELR2, KLF15, KLHL6, KLHL8, KNDC1, KRIT1, KSR2, L3MBTL3, LAMB2, LARGE1, LARP4B, LBH, LCE1D, LCE3B, LCE3C, LDLRAD4, LGSN, LHFPL3, LHX3, LMO2, LMO4, LMX1A, LMX1B, LOXHD1, LRRC55, LRRC8C, LRRN1, LRRTM1, LSR, LTBP1, LYPD1, LZTS1, MAD2L1, MAFB, MAGED1, MAN1A1, MAN1A2, MAP2K5, MAP2K6, MAPT, MBD4, MBP, MC2R, MDGA1, MEP1A, MEST, MFGE8, MGAT4A, MGAT5B, MGLL, MICU3, MIDEAS, MME, MOBP, MOCOS, MOS, MPO, MPZL2, MRAP2, MSR1, MSRA, MSX1, MTDH, MTMR9, MTUS1, MTX3, MUC4, MX1, MYH9, MYLIP, MYOM2, MYRIP, MYT1, NAMPT, NEBL, NEK10, NELL1, NETO1, NFATC1, NFKB1, NKX2-1, NKX2-2, NKX3-2, NKX6-1, NOG, NOS1, NOX3, NPTX2, NR1D1, NR2C2, NRF1, NRG1, NRXN1, NSUN2, NT5DC1, NT5DC2, NT5DC3, NUTF2, NXPH4, OLIG2, ONECUT2, OPN4, OPRM1, OR2H1, OR2L13, OR2S2, OR5AP2, OSBPL1A, OSBPL3, OSR1, OTUD5, OTULINL, OXCT1, OXTR, PAK3, PANK1, PAX1, PAX8, PAXIP1, PCDH8, PCSK6, PDCD4, PDE10A, PDE1A, PDIA6, PDZRN3, PENK, PEX5L, PHACTR3, PHC2, PHF21B, PHKB, PHLDA1, PHOX2B, PIGS, PIK3C3, PIP4K2C, PIP4P1, PITPNB, PKIB, PLAAT1, PLB1, PLEKHA1, PLEKHF1, PLK2, PLN, PLPP2, PLPP4, PLPPR5, PLXDC2, POLDIP3, PON3, POSTN, POT1, POU1F1, POU3F2, POU3F3, PPCDC, PPM1A, PPP2R1B, PRAME, PRC1, PRDM14, PRDM16, PRDM5, PREP, PREX2, PRIM2, PRKACB, PRKAG2, PRKAR2B, PRKCQ, PRKCZ, PRLR, PSD3, PTBP2, PTER, PTF1A, PTGER3, PTPRG, PTPRN2, PTPRT, PURG, PXDNL, PXYLP1, RABGGTA, RALGPS2, RARRES1, RASL12, RASSF2, RAX, RBM15B, RBMS1, RELN, REPIN1, REST, RET, RFX3, RHOG, RICTOR, RIMS2, RNF103, RNF138, RNF144A, RNF146, RNF152, RNF19A, RNF220, RNF4, ROBO1, ROCK2, ROR2, RORA, RPE65, RPL38, RPRM, RSPO3, RUNDC3B, SALL1, SAMD3, SATB2, SBSPON, SCN3B, SDC2, SEMA3A, SEPTIN11, SERP2, SERPINA1, SERPINB2, SERPINI2, SEZ6, SFMBT1, SGCB, SH3BP2, SHANK2, SHISA2, SI, SIAH1, SLC10A2, SLC1A6, SLC22A3, SLC25A24, SLC25A4, SLC35D1, SLC35F1, SLC4A7, SLC6A3, SLC6A5, SLC8A3, SMOC1, SMOC2, SMOX, SMPD1, SMR3A, SNAP91, SNTG1, SNTG2, SNX14, SNX22, SNX9, SORBS2, SORCS1, SOWAHA, SOX11, SOX14, SOX17, SOX5, SOX7, SOX8, SPAG16, SPAG6, SPATA3, SPATS2, SPHK1, SPICE1, SPOCK3, SPON2, SPOP, SPRR1B, SPSB4, SRPK2, SSX2IP, ST6GALNAC3, ST6GALNAC5, ST7, ST8SIA1, ST8SIA2, ST8SIA3, ST8SIA5, STEAP2, STX18, SURF4, SYNE1, SYNJ2, SYTL2, SYTL5, TAAR1, TAC1, TACR3, TAFA4, TAFA5, TAP1, TARS3, TAS2R38, TBL1XR1, TBL1Y, TBX2, TBX20, TCEAL7, TCF7L1, TERF2, TERT, TF, TFAP2D, TLE3, TLE4, TLX1, TMCC1, TMEM108, TMEM243, TMEM61, TMPRSS11B, TNFAIP2, TNIK, TNIP3, TNKS, TNNI3K, TNPO1, TNS3, TOB2, TPBG, TPD52, TRIB2, TRIM24, TRIM58, TRIM8, TRIO, TSHB, TSPAN9, TSPYL5, TUB, TUBAL3, TWIST1, UBE3A, UNC5D, USP46, UTS2B, UXS1, VANGL1, VN1R1, WASL, WDR17, WDR45, WDR7, WNT2, WNT3, WSB1, XKR4, XKR5, XYLT1, ZAN, ZBTB16, ZBTB2, ZFP36L2, ZFX, ZIC3, ZMYND11, ZNF219, ZNF24, ZNF32, ZNF385B, ZNF48, ZNF532, ZNF654, ZNF667, ZNF672, ZNF678, ZPBP, ZSCAN26, ZSWIM2, ZZZ3

Column: 1471-2164-11-669-S6.XLS-Sheet1-Gene_list_of_the_top_epigenetic_changed_genes_that_have_consistent_change_in_gene_expression_levels_from_EP156T_cells_to_EPT1_cells_during_EMT
Caption: genes with consistent changes of histone modifications according to their differential expression (Additional file **6**)  Additional file 6Gene list of the top epigenetic changed genes with consistent changes in gene expression level during EMT. This list shows genes that are most likely regulated by epigenetic modification from EP156T cells to EPT1 cells  Click here for file
Genes (43): ABCA6, ABLIM3, BMERB1, CCN1, CITED2, EPHA4, EPS8, FBXL7, FBXO32, FGF2, FLOT1, GEM, GNG11, HMOX1, HPCAL1, ID3, IGFBP4, IL6, JDP2, KLF9, LAMA4, LXN, MFSD1, MLPH, MME, MYLK, NNMT, NR2F1, PAPPA, PIGK, PLAC8, PLPP3, PLSCR4, PPP1R3C, PRKCA, PXK, RHOBTB3, SFRP1, TFPI, TGFB2, TGM2, ZCCHC24, ZFYVE28

Column: 1471-2164-11-669-S6.XLS-Sheet1-Unnamed_5
Genes (26): C1orf116, CDH3, CLCA2, COL17A1, DAPP1, GJB4, GJB5, HS3ST1, IL1A, IL1B, IRX4, ITGB6, KLK10, NECTIN1, PKP3, RAB38, S100A14, SCEL, SERPINB13, SERPINB2, SLPI, SMOC1, SYK, WNT7A, ZBED2, ZNF385A

Column: 1471-2164-11-669-S6.XLS-Sheet1-Unnamed_13
Genes (55): ABAT, ANO1, ARHGEF16, BIK, BTG2, CCNA1, CGN, CRB3, CXCL10, DISP2, DSP, EFNA1, FAM241B, FAT2, FGFR3, FOXA2, FUT5, GAL, GCH1, GJB6, GRHL3, HAS3, HES2, HLA-DOB, IL36G, IRF5, JAG2, KDF1, LARGE2, LBH, LLGL2, LRP4, MAL2, MAP7, MARVELD3, MDFI, MDK, NDRG2, NOXO1, NTF4, OVOL1, PRXL2A, RIPK3, SLC43A2, SLC44A3, SLC7A8, SMO, SOCS2, SORL1, SPINT1, ST6GALNAC1, SULF2, TFPI2, WFDC2, ZNF219

Column: 1471-2164-11-669-S5.XLS-Gene_list-List_of_172_up-regulated_and_307_down-regulated_genes_during_EMT_from_EP156T_to_EPT1_cells
Caption: expressed genes. There were 172 up-regulated and 307 down-regulated genes during EMT (Additional file **5**)  Additional file 5Expression changed genes during EMT and geneontology analysis. This file contains the list of genes that have changed expression from EP156T to EPT1 cells and the GO analysis of these genes  Click here for file
Genes (171): ABCA6, ABLIM3, ADM, AK5, ALOX5AP, ANPEP, ATOH8, ATP2B1, ATP8B3, AXL, BDNF, BEX1, BEX2, BMERB1, CABLES1, CCBE1, CCN1, CCN2, CCN5, CDH11, CDH2, CDH4, CDKN1C, CENPV, CHN1, CHST2, CITED2, CMKLR2, CNIH3, CNRIP1, COL13A1, COL1A1, COX7B2, CPA4, CPNE7, CSGALNACT1, CST7, CTH, CUL4B, CYB561A3, DCN, DDIT4L, DMBT1, DNER, DYSF, EMP3, ENO2, EPHA4, EPS8, EVI2A, EVI2B, FAM167A, FAM20C, FBXL7, FBXO32, FGF2, FGFR1, FKBP7, FLOT1, FOXF2, FPR1, FSTL1, FZD1, FZD7, GALK1, GALNT12, GAS1, GDF15, GEM, GFPT2, GLIS1, GNG11, GREM1, H2BC26, HEY1, HMOX1, HPCA, HPCAL1, ID3, IGFBP4, IL4I1, IL6, ITPKA, JADE1, JDP2, KLF9, KLK3, LAMA4, LCP1, LOXL2, LTBP1, LXN, MAB21L1, MAFB, MAGEA4, MAGEH1, MCAM, MFSD1, MLPH, MME, MPP1, MSRB3, MT1M, MXRA5, MYLK, NEXN, NGEF, NNMT, NPTX1, NR2F1, NTN4, OSCAR, PAGE5, PAPPA, PDE4B, PDLIM3, PDZK1IP1, PEPD, PIGK, PLAAT3, PLAC8, PLEKHG4, PLPP3, PLSCR4, PODXL, PPP1R3C, PREX1, PRKCA, PRKCE, PTGER2, PTGES, PTGFR, PTN, PTX3, PXK, RARRES1, RCAN1, RECK, RGL1, RGS5, RHOBTB3, RNFT2, RRAGD, SAA4, SAMD11, SDC3, SFRP1, SLC16A14, SLC16A6, SLC43A1, SLCO4A1, SLIT2, SLITRK4, SMAD6, SMOX, SNAPC1, SPOCD1, STC2, SYNM, TFPI, TGFB2, TGM2, TMEM47, TNFAIP6, TPM2, TSPY1, UAP1L1, UCHL1, WNT5A, ZCCHC24, ZFYVE28

Column: 1471-2164-11-669-S5.XLS-Gene_list-Unnamed_3
Genes (306): A2ML1, ABAT, ABCA12, ABLIM1, ACP5, ADGRF1, AGR2, ALS2CL, AMOTL1, ANK3, ANKRD22, ANO1, ANO9, AP1M2, APOE, AQP3, AREG, ARG2, ARHGAP25, ARHGEF16, ARID3B, B3GNT3, BDKRB2, BHLHE40, BIK, BOK, BTG2, C19orf33, C1QTNF6, C1orf116, CA2, CARD10, CAV2, CCNA1, CD24, CDH1, CDH3, CDS1, CEACAM1, CEACAM6, CGN, CGREF1, CLCA2, COL17A1, CRABP2, CRB3, CRLF1, CRYBG2, CTSC, CXCL10, CXCL16, CYP27B1, DAPP1, DDR1, DEPP1, DHRS1, DHRS9, DISP2, DQX1, DSC2, DSC3, DSG3, DSP, DUOX1, EFNA1, EFNB1, ELF3, ELMO3, EPCAM, EPHA1, EPN3, EPS8L1, ESRP1, ESRP2, F11R, FAM222A, FAM241B, FAT2, FEZ1, FGFR3, FLRT3, FOS, FOXA2, FSCN1, FST, FUT1, FUT5, FXYD3, FZD10, GAL, GCH1, GJB2, GJB4, GJB5, GJB6, GPR87, GPX2, GRB14, GRHL2, GRHL3, GRK5, GSDMC, HAS3, HBEGF, HCAR3, HES2, HLA-DOB, HMGCS1, HOOK2, HS3ST1, HSD17B2, HSH2D, IFNK, IGF2, IGSF9, IL1A, IL1B, IL1RN, IL23A, IL36G, IL6R, INKA1, INPP5D, IRF5, IRF6, IRX4, ITGB4, ITGB6, IVL, JAG1, JAG2, JUNB, JUP, KCNK6, KCTD11, KDF1, KLK10, KLK11, KLK5, KLK8, KRT13, KRT14, KRT15, KRT16, KRT17, KRT23, KRT5, KRT6B, KRT79, KRTCAP3, LAD1, LAMA5, LARGE2, LBH, LIMK2, LIPG, LLGL2, LPAR5, LRATD1, LRP4, LSR, LYLDT1, MAL2, MANSC1, MAP7, MAPK13, MARVELD3, MDFI, MDK, MIA, MICAL2, MISP, MMP10, MMP28, MMP9, MPZL2, MSMO1, MST1R, MVD, NCF2, NDFIP2, NDRG2, NECTIN1, NOXO1, NTF4, OVOL1, OVOL2, P2RY2, PAK6, PCSK9, PERP, PI3, PKP1, PKP2, PKP3, PLAAT5, PLEK2, PLEKHG5, PPL, PPP1R14C, PROM2, PRSS16, PRSS2, PRSS22, PRSS8, PRXL2A, PSD4, PTAFR, PTHLH, PTK2B, PTPRZ1, QPRT, RAB11FIP4, RAB15, RAB25, RAB38, RAB3D, RHOD, RHOV, RIMS3, RIPK3, RNASE7, RNF125, RNF43, RTKN, RTN4R, S100A12, S100A14, S100A16, S100A9, S100P, SACK1A, SCD, SCEL, SDCBP2, SDS, SEMA4B, SERPINA3, SERPINB1, SERPINB13, SERPINB2, SERPINB3, SERPINB4, SERPINB5, SGCE, SH2D3A, SLC2A9, SLC43A2, SLC44A3, SLC7A8, SLITRK6, SLPI, SMO, SMOC1, SOCS2, SORL1, SORT1, SOX15, SOX9, SPINK5, SPINT1, SPINT2, SPRR1A, SPRR1B, SPRR3, ST14, ST6GALNAC1, ST6GALNAC2, STAP2, STARD4, SULF2, SYK, TCN1, TFF1, TFPI2, THSD1, TINAGL1, TMC4, TMEM102, TMEM40, TMEM45B, TMEM61, TNFAIP3, TNFRSF10A, TNFRSF10C, TNFSF10, TP53I3, TP63, TPD52L1, TRAF3IP3, TRIM29, TSPAN1, TSPAN13, TUSC1, TXNDC17, UGT1A6, VAV3, VSNL1, VWA1, WFDC2, WNT7A, ZBED2, ZBTB16, ZNF165, ZNF219, ZNF385A

Column: 1471-2164-11-669-S1.DOC-0-EP156T
Caption: Profiling of histone and DNA methylation of EP**1**  Additional file 1Validation of ChIP-chip and MeDIP-chip data. This file contains 1 figure of Chip-qPCR and 2 tables  Click here for file
Genes (10): ARPP21, BGN, CREB5, DMD, DTNA, FOXP2, PLEC, RGS12, RUNX3, TNS1

Column: 1471-2164-11-669-S1.DOC-0-EPT1
Caption: Profiling of histone and DNA methylation of EP**1**  Additional file 1Validation of ChIP-chip and MeDIP-chip data. This file contains 1 figure of Chip-qPCR and 2 tables  Click here for file
Genes (10): ARPP21, BGN, DMD, NDP, PLEC, RGS12, RUNX3, SORBS3, TNS1, TSC22D3

Column: 1471-2164-11-669-S1.DOC-0-EPT2
Caption: Profiling of histone and DNA methylation of EP**1**  Additional file 1Validation of ChIP-chip and MeDIP-chip data. This file contains 1 figure of Chip-qPCR and 2 tables  Click here for file
Genes (10): ARSA, DMD, FBXW7, FGF13, FOXP2, LMO3, NDP, PAX9, RUNX1T1, SOX6
